Source: Rummagene, which extracts columns of genes from supplementary tables. Genes are given as human symbols even where the study used another organism, and not in the table's order.

Genes (6): ERMAP FLT3LG BSG KY COX5A CASP4
Column: ECE3-9-5420-s002.docx-0-State
Caption: by this group were originally field collected before 1970 (range: 1881–1969; Supporting Information Appendix **S2**)  Click here for additional data file

Paper: PMC6509371
